Gene lists read by software from the paper's tables and supplementary files (Rummagene). Names were converted to human gene symbols, whatever the organism studied; row order is not kept.

Genes (331): RPL7 CNTD1 ERI3 CIART HSD3B7 SELENOI CACNA1E SLC8A3 PHF5A EDDM3A ACRBP ZNF341 SLC7A2 CHRDL2 TRADD SLC35A4 ATRAID OR4K14 NKX6-2 FAM3D SLC35C1 RPN2 KLF17 ZNF585B ARK2N RPL26 PRSS21 RMI1 TLR3 RDH8 LRRTM4 RPL13A SRP54 MASP1 RPS12 TMED2 HAUS4 PACS1 BRIX1 PUS1 BBOX1 IFI27L2 RPLP2 TPST2 HIP1R CCDC121 SUPT20H SEC24B P2RX2 PHF3 PNPO FDX2 RUVBL2 TMX4 TMEM94 RPL23 COQ5 NMUR1 RPS16 RPS10 PRDM15 RPS25 LTC4S HSPA5 COLEC11 QTRT1 NOP56 FAM111A RPS3A VPS26A ELOF1 SAPCD2 GBF1 AKT1S1 TP53I13 RPS27A THBS1 TEX13B CEMIP2 MPV17L2 THYN1 TMEM63B TCF23 ARMC6 TRAPPC8 MAP2K1 TCF15 SF3B5 PRPF18 POLR2K SLC30A5 SF3B4 RPLP1 CNBD1 GPM6A OR10Z1 RPL5 MRPL24 TOB2 RHBDF1 EXOSC4 DPH1 KLRG2 CCDC66 CENPT HYOU1 QSOX1 RPL36 HOXD11 WDR55 HAPSTR1 CD151 MCM4 DOCK7 SLCO2A1 CTSK RPL35 UTP14A OR10AD1 DPCD APOBEC1 TMEM161B APH1A SCAF8 RPL21 RPL6 CCT5 PHKA2 TNK2 CKAP4 CHKB RPL39 HEXB NPTXR CRKL DNAH2 PSMB6 GAR1 SAE1 ORMDL2 RSPH1 RPL24 INTS9 TYR RPS17 CYP17A1 TMEM268 DGLUCY RPL3 OCEL1 PAXBP1 UBE2M TAOK3 PNN SLC41A2 SPACA5 DMBX1 USPL1 CHRM3 BRPF3 PLP1 LIMD1 SYN1 HPCAL1 RBP4 DTNB ANKS6 PYGL ZNF239 RNF212 PSMD2 ABCF1 BTBD9 CBLN2 HSF2 ZC3H11A RACK1 PGGHG PRG2 HPS1 PGLYRP1 WDR90 APH1B PLD3 KIAA2013 CALML6 OCIAD2 RBM3 TACC3 IMPG1 ADAMTS17 OTOF ZNF555 RPL18A TDRD3 EIF2AK3 RBM14 GALNT12 FCGR2A LRFN4 CRNKL1 SPEF1 HNRNPC GPR50 LMNB1 FAU GFUS CCHCR1 OTOP2 DNAJB11 SEC61A1 PEX16 DCAF1 FLAD1 TTC39A BDP1 DDX23 EIF3C CCT7 PHYKPL ZNF787 AQR SRBD1 COXFA4L3 SEC61G TBC1D9 PSMC6 CADPS ATP6V0C TRAPPC1 ZFTRAF1 SERGEF RPL19 ZNF770 SF3A3 SF3B3 EFNB3 IL34 AMD1 ME1 RPL10A FNBP1L DDX18 SLC46A1 LRFN2 VPS53 PODXL EEF1G RARRES1 IGSF10 LRCH1 MTSS2 EIF4H RPS20 SEMA5A ABCB5 PSMD14 LILRB2 RCC2 HAND2 RPL4 RUVBL1 EPC2 SFRP5 COA8 STARD5 SNRNP200 POLR1G SZRD1 KDM5D PSMA5 PCDHB3 CCND3 COLEC12 FOXN4 PCDH8 FERMT3 LIX1L USP45 FAM89A TTYH2 EFCAB12 SPCS2 RPL38 F5 TOB1 DAD1 CCT8 RPS2 CDC42BPA FCHO1 TBX18 CLDN9 NFRKB RPL27A HNRNPA3 GPNMB TMEM258 OR6C4 DHRS12 RPL12 MAPK9 RASGEF1B CAPN9 SLC68A1 NDUFAF1 LY86 ZNF664 RPL7A RIN2 RCE1 PRPF40B VMP1 LDHAL6A RASGEF1C TMEM125 NSUN2 SUDS3 RPL17 SUGP1 ATP6V1F SULT1C3 SLC7A5 ATP6V0D1 GAB2 KCNJ12 PABPC1 BPTF HABP4 TBC1D10A RPL8
Column: 41598_2019_45910_MOESM2_ESM.xlsx-Hits-Gene_Symbol
Caption: four control siRNAs throughout the screen is shown in Fig. 1C and in Table **S1**  Table S1

Paper: PMC6609633
